Paper: PMC9729289
Gene lists read by software from the paper's tables and supplementary files (Rummagene). Names were converted to human gene symbols, whatever the organism studied; row order is not kept.

Column: fphar-13-1054803.pdf-7-Name
Genes (10): AKT1 CCND1 EGFR ESR1 HSP90AA1 MMP9 MTOR PTGS2 SRC VEGFA
